Paper: PMC12888595
Gene lists read by software from the paper's tables and supplementary files (Rummagene). Names were converted to human gene symbols, whatever the organism studied; row order is not kept.

Column: 12967_2026_Article_7703.nxml-Table_3-Unnamed_0
Genes (5): CRP, GSDMD, IL10, IL18, NLRP3
